Paper: PMC10120633
Gene lists read by software from the paper's tables and supplementary files (Rummagene). Names were converted to human gene symbols, whatever the organism studied; row order is not kept.

Column: nihpp-2023.04.10.536068v1.nxml--Protein
Caption: solution of primary antibodies diluted in blocking buffer (antibodies and dilutions are listed in **Table 2**)  Primary antibodies used for immunofluorescenceISL1SOX2NANOGHAND1GATA3TFAP2COCT3/4pSMAD1/5/9
Genes (6): TFAP2C, ISL1, HAND1, GATA3, SOX2, NANOG
